Gene lists read by software from the paper's tables and supplementary files (Rummagene). Names were converted to human gene symbols, whatever the organism studied; row order is not kept.

Genes (1424): EXOSC7, WDR43, EXOSC6, DNAAF10, ZNF35, BOP1, BZW2, CSNK2A3, TERT, CD320, RAD18, AATF, KDM1A, MTFMT, DHX57, ACTR3B, KCNC4, KAZN, DNAJC12, TIMM23B, CAPN15, PTCD2, MYC, PDSS1, CILP2, PHF14, BEX1, DKC1, CSE1L, MIMS1, REXO2, ABCC4, NARS2, APBB2, NDUFV2, CDYL, SDHAF3, ASMTL, CTU2, RRP9, AHCTF1, ARL6, POLRMT, BNIP1, SLC25A17, CHRNA5, PDAP1, TAF4B, LTV1, HDGF, EIF3B, FASTKD3, PRKDC, SCO1, PDZD8, MRPL46, THAP12, MANEAL, PALM2AKAP2, METTL26, SLC39A10, TRUB1, DRG1, NOC2L, CCDC85B, CHLSN, DESI1, MRPL16, WDR74, BOLA1, HOMER1, COQ8A, POLR3E, RUMY2, NANOS1, PODXL2, PHAX, RPS26, PFDN2, XRCC2, THADA, NUCLEOLIN, LRPPRC, XPO1, DYRK3, LMAN1, SOX12, C9orf78, ST6GALNAC6, PAICS, CFAP68, SGTA, NUP35, GRAMD1A, NTMT1, ORC5, HSP90AA1, ECT2, SIGLEC12, RPF1, HSPA4, FNDC10, SH2B2, GPD1L, ID1, PACSIN3, SPATA13, LLPH, MAGED1, MCAT, TIMM21, ACTL10, SLAMF8, PPAT, GCLM, GET3, DDX27, TMEM33, NMD3, XPO4, CFAP97, CIAPIN1, MBLAC2, SLAIN1, MRPL3, RPL36, PHB2, TMEM64, CACYBP, YOD1, TCP1, DMAC1, DNAJC7, WDR36, TYW3, AKAP1, DNAAF5, UFSP1, TMEM177, PSMD12, PNO1, SF3A3, MED6, EPOP, HSPA9, THOP1, BICD1, RFC3, SURF6, POP7, TFAM, DEPDC1B, NOC3L, RPL7L1, RGCC, IFT22, MRPL55, MTHFD1L, EIF2B2, RITA1, MIEF1, RPL26L1, KCNN2, RTN4IP1, PRKACB, B3GALT6, STOML2, MTX3, PTGES2, INVS, PRMT6, MEX3A, PDRG1, DIS3L2, SLC5A6, RRP7A, RANBP1, UBE2E2, RAB11FIP2, CHST11, NOP56, POLR2I, ARK2C, RAC3, RBM19, ZNF593, CDCA7, CCNH, CDC34, MAPK6, NAT10, DFFA, SART3, NTRK3, PDE4B, TAMM41, MYG1, TFR2, EIF3G, CYCS, TUBGCP4, BOLA3, SNX5, CHST2, IL17D, POLR1G, RFK, TXNDC17, KATNB1, ELOA, TTC8, TLCD3A, RNASEH1, LETM1, SLX9, UTP23, PTPRU, GRWD1, DUS1L, NDUFA5, DUSP23, TTC27, LIG3, EIF2S1, RIOX1, BTK, FGFBP3, PRPF31, XPO5, ARMC6, MRRF, KLHL8, SFXN4, BCS1L, SURF2, NCS1, RCHY1, IFITM2, TNPO2, TMEM121, MRPS18A, ZNF296, FTSJ3, UBXN8, NOM1, RPIA, CCDC86, ACTL8, PROK2, CUTC, MRPS26, EGFL7, CMSS1, MACROD1, PLXNA1, GNAZ, DARS2, P2RX5, SERBP1, SELENON, PSMA5, MPHOSPH10, MTURN, CXCL8, ANKRD13B, NOP16, EXOSC4, SNRPD1, UTP20, ERG, IL18R1, NFE2L3, TRIP13, PSMD3, IMP4, FDXACB1, THRA, TRMT5, NOB1, RANGAP1, NUP205, B9D1, ME2, EIF5A, RORB, POLR2E, SRXN1, WNT10B, ST6GALNAC4, IFT57, SACK1D, MYORG, EIF5B, KCNA3, VCF2, CLEC4D, NUP37, FOSB, ERGIC1, GOPC, EXOSC3, MARS2, PSMC6, ADAM15, SETSIP, DIS3, WDR75, URB1, TEX10, SUGCT, TNFRSF21, SORD, PNPT1, PDF, ZNF121, KLHL18, C2CD2, CLUH, GTF2F1, KPNA2, POLR1H, COL27A1, SLC16A1, ZNF324B, DPH2, CD302, COPS2, SELENOW, SLC25A15, ANKRD63, POLR2F, RAB8A, PDCD2, FJX1, PRPS1, CEP128, EIF1AX, POLR3H, IVNS1ABP, SREK1IP1, CCDC112, THOC5, TOMM22, MSN, SDAD1, NDUFAB1, SEPTIN5, SFXN2, ASCL2, TXNDC5, GNL3L, MRPL54, INTS13, GTF3A, SBDS, FAH, PPP1R14B, OTUD4, SUCLG2, ENTREP3, GTPBP4, TTI1, NDUFB10, IGF2BP2, TMCO6, APOOL, GTF2H2, MRPS27, HSPE1, ZNF48, TIGD5, RPL21, TSKU, ERH, TSLIG3B, SNAI3, KLC2, ATR, GATB, CHCHD4, TOMM5, F2R, U2SURP, CUEDC2, RDH14, POMGNT2, NOP2, NIFK, TTC7B, ANKRD33B, TMED3, LCLAT1, ZNF581, EIF2B3, NSA2, GEMIN6, CD2AP, ATIC, RRP1, CCT4, NUDCD1, SF3B5, CSNK2A1, DDX10, RRP12, CERS6, GFUS, IFT54, PRDX1, PCGF6, METTL16, WDR18, AHDC1, SLC29A4, TOMM20, ZNF503, BCKDK, SLC25A22, ZNRF3, RPF2, WARS2, GTF3C6, GTF2H3, TENT5A, NCBP2AS2, PDP2, PES1, PSMB7, ATP5F1D, AFG2B, NAA25, IMPDH2, CSTF2, PRR7, RANBP2, CBX2, PLCL2, ELFN1, ENDOD1, ZNF74, SUV39H2, PDS5B, ADAMTS7, TOMM40, ZNF518B, TTC33, SLC25A32, CXCL2, POLR3G, JMJD4, HMOX2, SMN1, PA2G4, EIF3E, BCAT1, RLIG1, CSPP1, IPO11, ZNF598, CBR1, NAA10, NAGPA, ODF2L, UTP15, MRPS28, WDR3, GAMT, NOP14, GAR1, PPA1, PAK1IP1, KPNA3, PHLDA2, PALD1, MIX23, NUP88, PRMT1, SRPX, PARPBP, NMNAT3, TENT4B, KBTBD8, RTL6, MRPS23, UNC93B1, TASP1, CLPP, POLR3K, RARS1, BBS5, KIF14, MRM3, AVEN, OXCT1, DNAAF2, TMEM161A, URB2, SIK1, TNF, LARP1, TMEM201, FGD4, CHD1, CXXC5, MRPL17, OPN3, SSBP1, INTS12, RABL3, SMYD5, IFRD2, POLD1, THAP4, MIPEP, MAGOH, RGS16, NPM1, SRFBP1, TPRKB, SACK1G, DRC4, PODXL, MRPS30, COLGALT1, SEMA3F, NTHL1, B4GALT5, EEF1AKMT1, NR1D1, SATB1, P2RY6, BUB1B, ELAVL1, CCDC51, TMEM109, NT5C, TXLNG, MCIDAS, AGO2, EIF3M, DNAJC11, CLPX, ALDH1B1, GTF2F2, ALKBH4, SAXO3, BCCIP, RBFA, ENAH, MORN2, GCFC2, POLR2D, MTLN, NVL, LMBR1, CLPB, PPARGC1B, UTP14A, MECR, RPL14, MYBBP1A, SF3B3, SLC16A10, SPTB, PFDN4, SLC27A4, MRPL2, PRIM1, HSPA8, ONECUT2, DDIAS, ZNF653, HSPD1, SINHCAF, MRPL35, PSMB6, UCHL5, GEMIN4, CCL2, KAT2A, UNKL, DNAJC25, CWC27, FERMT1, PSMC4, UQCC6, CWC22, P2RY2, TFB2M, DHX30, CCDC169, IPO4, WDR4, IL31RA, C15orf61, ANP32A, GNL3, HNRNPR, ARL4D, E2F5, POLE3, AMER1, ERCC6L, MRPL42, IFT38, CHCHD10, FUOM, OXNAD1, STT3B, QSER1, MRPL13, RPTOR, NEIL2, CDK8, SLC29A1, SSB, POP1, SKP2, SNAPC1, TRIM71, TIMM50, COA4, ALDH1A1, AKR7A3, PUS1, FAM117B, PSMD1, RCC1, WBP11, EXOSC5, GCSH, AAMP, CLNS1A, SYNJ2, HILPDA, CEP41, PEX3, JUNB, PMS1, IFT56, CCDC138, KLF15, LARP4, DHX33, ASPHD1, PELO, PPAN, ADSS2, POLE2, KHSRP, MTERF3, SNRPF, MTFP1, ZFP92, TAP2, DIPK1A, POU2F2, RIBC2, CCL5, POLR1F, EMG1, FASTKD4, PEMT, MED11, PPRC1, TRIAP1, MRPS7, GRPEL1, HACD3, NCLN, CCNB1, TBC1D30, ZC3HC1, CEBPZ, DDX51, ST13, EBF3, PET117, PDCD2L, PITX1, CENPV, DPH3, NAA15, LRWD1, RCAN1, NSMF, PPP5C, GFM1, MTREX, RUMY4, TRIM28, FBXL19, ABCF2, GALNT14, DHODH, ALKBH2, RIOX2, DVL1, EFHD2, POLA1, NPM3, ANKLE1, TOMM70, TRAP1, AASDHPPT, NAF1, RMND5A, CPS1, KBTBD6, ZNF749, PRR19, UTP18, PGAM5, MFSD2A, TTC4, PYCR3, NOPCHAP1, PAX5, CWF19L2, LIAS, DDX49, ATAD3B, GTF3C4, LHB, SF3B6, IKZF1, KLF16, DHRS11, FRG1, CARNMT1, GATAD2A, CETN3, PWP2, SPTBN2, MAFK, FCN1, RAD54B, DUSP2, RUVBL2, FLAD1, RIOK1, METTL9, SDF2L1, GOT2, RFC1, MRPS2, SAAL1, ZNF444, SPNS2, KREMEN2, F3, POLR1C, ZNRD2, PACC1, KNOP1, IPO7, PROCR, USP10, TNFRSF10A, TIMM22, HSPA4L, PRDM13, FASTKD2, TTLL12, DDX20, MRPS9, ADISSP, TP53RK, MND1, LDHA, PFDN6, TNNT1, SCFD2, LARS1, C19orf44, UNG, STRAP, TMEM54, GART, TFB1M, TRMT10A, TMEM231, PSMB3, NET1, ALG3, CARM1, IGFBP4, YARS2, PSMD7, ATP5MC1, LSM2, PSMD11, METAP1, SLCO4A1, TBL3, PSMB5, FKBP4, ACOT7, FCAR, METTL5, WDR77, PSMD14, UBE3D, SLC9B2, ZNF473, PWP1, NUP93, LYRM7, SNRPE, TIMM10, PLAA, TSR1, PDCD11, PUS7L, OTUB2, PINX1, IMP3, CRLF1, TMA16, FANCB, TGS1, EFNA3, SLC27A5, TRMT10C, TIMM8B, MNS1, TFAP4, ZNF280C, BAG2, SLC27A2, NUP153, MRPL24, IPCEF1, RCL1, GSPT1, RWDD2B, BCAS2, GTF2E1, MRPS31, MRPL39, RUMY1, PRDM8, OLA1, DNAAF3, PGAM1, SMIM11, PIK3CG, RBM26, MALSU1, GINS2, BICD2, CCT2, PRELID1, PRRT4, MYCBP, FAM216A, WDR12, ELAC2, PDCD5, MT2A, ISOC2, MRPL47, IDH3A, DNTTIP2, PSMB2, EEF2KMT, ANKRD22, BBX, VRK1, LCMT2, MACIR, NOL8, CLCN2, SNAI1, ODC1, AK4, ZC3H15, GADD45GIP1, NDUFAF8, ANTXR2, RPP38, CNOT12, PRDX4, DYNC2I1, SLC19A2, CCDC71, AMD1, PHB1, SLC25A19, XPNPEP3, SLC2A1, ANKRD36B, KRR1, DPCD, ZNF584, CAMKV, SACS, ANKRD16, ETV4, NME7, EBNA1BP2, RRP1B, TUBA4A, POLR2H, FOXO3B, LGALS12, B4GALT2, MFNG, TIMM8A, TCOF1, DGKH, NLE1, CYB5D1, DUSP1, SRP72, NAA50, FARSA, ARL5A, HSPH1, PRR5, GMPS, MYRF, PRMT3, ENTR1, STK17A, NAMPT, XRCC5, ICAM2, GNB1L, DHX34, NUDT19, DYRK2, NDC1, RPE, NOC4L, CCT6A, HSD17B6, CPNE7, TAF1A, PIERCE1, IFT81, RSL1D1, SERPINB2, SLC39A4, RASL11A, LRRC59, MAK16, CDIN1, UTP3, MAD2L1, TASOR2, UBQLN4, MRPS17, SELENOH, CBX6, PRDX2, GCDH, PTGER2, BCLAF1, DNAJC2, BYSL, MTAP, ZNF22, DDX18, SSRP1, MRPL21, CERS1, ENKD1, PRPS2, MDN1, POFUT3, EARS2, MYLK2, NOL10, ZNF639, MRPS34, TLCD1, DOHH, CYTIP, NKAPD1, SMARCC1, MRPL20, TRMT6, ISOC1, L3MBTL3, TRIT1, SNRPC, GAL, GMDS, SLC12A2, DNAJA1, BATF3, PPIL1, ENDOG, MGAT5, ZW10, SEH1L, UQCC1, NECTIN1, MRPS21, XXYLT1, FH, ITGA4, RPL35, DDX21, RAN, FAM81A, PLD6, PDXP, TRNT1, HSPB1, RIDA, REXO4, NXT1, MRPL28, ZMYND19, STK36, GINS4, COQ3, PLK1, TEDC2, APLN, SYNCRIP, WDR46, NADK2, PUM3, KPNB1, ZNF770, TRAF3, DLL3, MRPL1, KARS1, DCUN1D5, AMOTL1, ZNF37A, UMPS, CORO2A, WDR54, FBRSL1, POMK, PRR3, SMIM13, MRPL11, NIP7, MTBP, RCC1L, SLC7A5, DOLPP1, TIMM13, AHSA1, ADRM1, TYW2, PRPF40A, FYCO1, HDAC2, MRPL50, SHQ1, CTNNAL1, GDAP1, MTHFD1, EBPL, NOL11, MCM2, HMGA1, KIF18A, CTXN1, RPUSD4, USP42, RBM27, NUFIP1, ZYG11A, NUMBL, DTD1, LRFN3, FOSL1, NTN1, BEND3, DNAJA3, NHP2, ERF, DCAF4, SET, CHID1, PHACTR3, KIF20B, NDUFAF4, MFAP1, CIDEB, EIF4G1, ZFP36L2, TRIB2, TRMT61A, PRPF19, ZNF614, FAM124A, CTU1, MCM10, NEK4, BAZ1A, ITGB5, LDAH, DEPTOR, KIAA1549, MT1G, UTP4, CDR2L, TFDP2, LAS1L, TPD52, PCGF2, TMEM147, CRYZ, EIF3J, BLTP3B, APEX1, KLHL23, IPO5, CUL1, RNASEH2A, MAP3K21, NFXL1, SRGN, VWA8, MT1E, PSME3, NUP155, CHORDC1, DHX37, MCM4, YWHAG, RELL2, TOMM34, NUP107, LSM12, PLS1, PCCB, LRRC3, MRGBP, ARSK, NMB, RUVBL1, GUF1, SSBP4, DOCK6, SEMA3G, LARS2, C19orf53, POLDIP2, DTL, BRD3OS, SUPV3L1, XPO6, SERHL2, NME1, WNT6, KNSTRN, KIF5C, PCOLCE2, TSLIG3A, DHX9, POLR1E, ZNF576, CIB3, FXN, SNU13, TUFM, CHST10, ALKBH8, NSUN2, POLR1A, ATAD3A, NOL7, STAC, SPHK1, EIF3C, CISD3, FAM135A, SLC39A14, METTL13, PMPCA, GADD45A, FAM110D, ESF1, EMB, NRARP, THOC3, NKRF, CISD1, GLRX5, NOL12, QSOX2, CIP2A, DCPS, SNRPD3, FUT7, MRPS33, CEP290, MRE11, PSMD13, EIF3I, TGIF2, NOP58, SFXN1, FLT3, CCND2, CPSF3, GINS3, DDX24, SMARCA4, UBE2G1, PFAS, TOX, DDX54, CHAC2, TMEM132E, QRSL1, PPM1G, PDHA1, NGDN, MICOS10, DDX31, LYAR, GFOD1, ASPNAT, C8orf33, MRM1, RNF126, ABL2, MRPL36, TFDP1, DCTPP1, NLN, MRPL4, NOLC1, GPATCH4, NUDT8, MIS18A, TIMM23, DDX46, MRPL19, NME1-NME2, BRIX1, HYAL2, ISG20L2, POLR1B, CCDC137, MRPS12, AGPS, XTBD1, RPUSD2, SRPK1, ABCE1, FABP5, TCERG1, EIF4E, CDV3, ZBTB2, YDJC, TMEM158, NOL6, SLC35F2, EIF5AL1, EPHB4, XYLB, CDK2AP1, TNFSF13B, SUPT16H, RAB3IL1, STAP1, RBBP9, AGAP3, UTP11, MRTO4, DUS4L, ZNF649, FTSJ1, ALDH18A1, BMS1, MAP2K3, CHCHD6, MRAS, AGPAT5, SOD2, NUDC, PPIH, ALG8, CFAP298, ALDH5A1, AUNIP, SNAPC4, CHML, RRP15, ADSL, JAG1, ELMO1, MYLIP, RMND1, RFT1, LYRM4, THAP11, HSPBP1, CCT7, NASP, COA7, VDAC1, ASF1A, CDC123, PHF5A, QTRT1, UQCC4, CDC25A, ZCCHC4, PTDSS1, CFDP1, PPT2, GEMIN5, ECE2, GTF2H2C, CCT8, DCAF13, HAUS7, FARSB, SHPRH, MRPL14, CNBP, DDX28, SRSF1, GNPNAT1, ERI3, KIF2A, RPP40, GPR141, ABCD3, GPR84, CDC20, TOE1, SOD1, PEX5, GLRX3, ANAPC1, MAGOHB, TTLL4, ZNF343, PRR22, DDI2, FARP2, FAM162A, RBM28, PSMG4, ZNF71, SHISA2, TCTN3, GPATCH2, C1QBP, RRS1, SLIRP, ASCC3, PPP6R1, CNST, MRPS35, DTX4, MRPL12, RP9, SOCS2, FASTKD5, PSMG3, TOP1, PTGES3, EMC1, SMIM15, OLFML2B, NUBPL, FBXO41, PTPN11, XK, CLBA1, EXOSC2, PSME4, C12orf43, RTCB, QTRT2, LY6E, TSFM, PNPO, BDP1, HBS1L, PUS7, YRDC, TRUB2, METAP2, CCT5, F12, HDDC2, MIF, CAND1, VARS1, MREG, DDX56, SETMAR, ADM5, UBR1, AIMP2, PRMT5, DUS3L, HNRNPC, CTPS1, THNSL1, SRM, MT1X, TIPIN, TONSL, HSP90AB1, PACRGL, LCOR, MSX1, NDUFAF7, B3GALNT2, AEN, STIP1, CCT3, CCDC59, TIMCC, TSR3, TSEN2
Column: DataSheet3.xlsx-Intersection_FC_1_5_padj_0_05-Unnamed_2; DataSheet9.xlsx-downregulated-Unnamed_2
Caption: Click here for additional data file

Genes (617): BEND3, POP1, ASPNAT, LARP1, GRWD1, POLDIP2, RBFA, SF3A3, NSMF, ADISSP, MTERF3, FBXO41, B4GALT2, DDX49, POLR1C, NOPCHAP1, FAM162A, TIMM50, DYRK2, ADSL, DDX21, COA4, GNL3, SLC25A15, RUVBL1, GDAP1, RPS26, MRPL16, TRNT1, ZNF343, ZNF121, MRPL46, COQ3, MRPS30, CUTC, SLC35F2, RPTOR, MRPS26, SLC25A32, GEMIN5, EIF3B, XRCC2, IDH3A, NOC4L, EXOSC7, TIMM22, EPOP, LYAR, NT5C, NDC1, TCERG1, GART, HDAC2, NGDN, MRPL50, MTREX, ESF1, HSPE1, SFXN2, SNX5, DDX56, POLR1H, SRFBP1, NUFIP1, SERBP1, EIF1AX, ISG20L2, PRPS2, MAK16, BRIX1, UBE3D, MRPL19, ELAC2, SSRP1, MRPS31, RPUSD2, MRPS17, TMEM201, GFM1, UQCC4, TNFRSF21, CD320, SCO1, POLRMT, AMER1, MACROD1, SORD, NUDC, PHB2, POLR3G, ALKBH2, PNPO, CHCHD6, IPO11, BMS1, CBR1, FDXACB1, ANKLE1, PES1, SELENOH, PSMG3, TFB1M, NTMT1, NUCLEOLIN, SRM, RIDA, UTP20, YDJC, GUF1, COQ8A, CEP290, MIPEP, GTPBP4, ANKRD13B, DNAJC11, SLC29A1, USP10, PODXL2, CCT5, GAL, MECR, BCCIP, SLC5A6, NIFK, POLR2D, PDHA1, TXLNG, MRPS12, HILPDA, FBRSL1, IPO4, PDSS1, DNTTIP2, UCHL5, CLPB, MIMS1, SNAPC4, TGIF2, TCTN3, RTN4IP1, MAGOH, PSME3, NOL6, UTP14A, NOP58, DOHH, ZNF581, UBE2G1, TRMT10C, YARS2, EXOSC3, PPARGC1B, RIOK1, AEN, NUDCD1, EMC1, RUVBL2, PUS1, ZNF48, SGTA, LARS2, FGFBP3, NPM1, SETMAR, DNAJC25, SURF2, METAP2, DNAJC2, XPO4, TTLL12, DNAJC12, EXOSC5, CISD3, TOMM5, PDCD2L, CNBP, PPAN, ALKBH8, TMEM177, EXOSC4, KARS1, TSFM, PUS7L, WDR75, SDAD1, RDH14, URB2, FKBP4, LLPH, THAP12, DDX27, ZCCHC4, RRP9, MRPL47, COA7, ZNF22, TBL3, NADK2, WDR12, PINX1, CHCHD4, PAICS, MRPL1, DDX51, FASTKD4, TFR2, NSUN2, MRPS2, HNRNPC, MALSU1, KDM1A, HSPB1, QTRT2, CDK2AP1, FASTKD2, GTF2H2C, BCLAF1, PRR22, EIF3C, DNAAF10, PRMT5, SLC39A14, DDX31, PFDN4, FLAD1, EIF5AL1, PGAM5, GTF2H3, CLUH, CCT8, WDR43, NCBP2AS2, ZNF576, LAS1L, PRPF19, CCDC86, C1QBP, PUS7, MRPS34, SNRPC, SMIM11, HSP90AB1, POFUT3, RCC1L, NIP7, CCDC169, MRPL42, UQCC1, RRP7A, ADAM15, ZNF74, SLC39A4, XRCC5, DNAJA1, PWP1, TIMM10, TTLL4, DTD1, GTF3A, HSPH1, PUM3, UTP18, MRPS9, FTSJ3, MIEF1, FABP5, ALDH1B1, NDUFAF4, NOP16, RPF2, ABCF2, NOLC1, NOP14, SMYD5, BYSL, RBM28, MPHOSPH10, WDR77, MCM2, SIK1, RPUSD4, POLR1F, SUCLG2, MRM3, CUL1, MRPS23, MIX23, TIMM21, YRDC, CMSS1, NAA25, NDUFA5, UNC93B1, ERGIC1, PPAT, PAK1IP1, REXO4, MRPL20, LTV1, IMP4, URB1, CHST10, DUS3L, NLE1, CHCHD10, AK4, PNPT1, RLIG1, NOP2, BOP1, ATAD3A, PNO1, ZNF639, UMPS, LIAS, TIMM8A, VARS1, ZNF593, CCDC138, NAT10, SDHAF3, CSE1L, NHP2, NARS2, KNOP1, MT2A, UNG, RAC3, ZNF614, DFFA, TOMM22, MRPL13, RPL7L1, MANEAL, DUSP23, MRPL3, CARM1, POLE2, WDR74, ANKRD16, SEH1L, CCT4, RCC1, EIF5A, ZNF35, RPIA, SLC25A22, AHSA1, HSPD1, CACYBP, ABCE1, AASDHPPT, GCSH, RAN, TOE1, SLC27A5, AGPAT5, ANP32A, PEX5, EARS2, SHQ1, ALKBH4, MRPL11, MARS2, WDR4, STOML2, MYCBP, ISOC2, GNL3L, FXN, SOX12, MRM1, NFXL1, SET, DNAJA3, RRP12, ALDH18A1, UTP23, TMA16, DPH2, MRPL2, TSR1, CCT6A, STIP1, CHORDC1, DKC1, LRPPRC, TGS1, UTP15, NME1, EMG1, NAA50, ORC5, DDX10, GCFC2, DUS4L, POLR1E, RPP38, CCT3, SSBP1, WDR18, POP7, PPRC1, U2SURP, TTC4, PRDX2, IMP3, DHX37, GADD45GIP1, DHODH, FAM117B, DHX33, CDV3, GPATCH4, RRP1, CISD1, CHML, SLIRP, FBXL19, SRP72, SYNCRIP, TIMCC, MRGBP, CDCA7, ZNRF3, POLR1B, TFDP2, C12orf43, DNAAF5, PHB1, SRSF1, WDR3, PRMT6, AMD1, NOL10, DDX28, TONSL, NOB1, ALG3, FASTKD3, SUPV3L1, CEBPZ, MRPL4, MRPL21, TRMT61A, UTP4, POLE3, POLR1A, TASOR2, MRPL39, DCAF4, SERHL2, CCT7, KATNB1, PA2G4, MRPS35, QTRT1, BCKDK, RPP40, TMEM109, TERT, POLR1G, FTSJ1, ZMYND19, HSPA8, GOT2, TUFM, GEMIN4, AKAP1, NXT1, MRPS7, MRPL28, RRP15, PACC1, FARSA, SNRPE, PTCD2, PRR3, GEMIN6, TFDP1, ACTR3B, ZBTB2, NOL8, SLC9B2, CDC20, NAA15, CCDC71, MYBBP1A, TSEN2, SACS, RRS1, HSP90AA1, SUPT16H, JMJD4, PRPS1, RPL26L1, KBTBD6, HDDC2, FARSB, TCOF1, RSL1D1, POMGNT2, KAT2A, NOC2L, SLC39A10, CLNS1A, FUOM, RCHY1, MT1X, OXNAD1, C8orf33, METTL13, DNAAF2, PWP2, TRAP1, NUP88, DHX9, CWC22, ATAD3B, CCDC51, TSLIG3B, PFAS, ZNRD2, ECE2, CARNMT1, WDR46, KLF16, LYRM7, EEF2KMT, POLR3H, METTL26, NOM1, EIF3G, MCAT, DHX57, LETM1, EIF2B3, PPA1, IPO5, ANAPC1, NTHL1, TCP1, CCT2, TFB2M, EXOSC2, CENPV, GTF3C4, RIOX2, PDCD11, MTHFD1L, ODC1, CTU2, GCDH, TIPIN, METTL16, SAAL1, PYCR3, KLHL23, RRP1B, MRPL55, PMS1, MYC, ME2, MAGOHB, SNRPD1, NR1D1, WDR36, MDN1, CCDC59, RITA1, GAR1, NKRF, ZNF296, FYCO1, NPM3, MRPL12, PDF, BBS5, MRTO4, SURF6, NDUFAF8, TTC27, MTHFD1, NAF1, NOC3L, SLX9, NOL11, DHX30, GINS2, TRIAP1, TFAM, BAG2, NLN, TFAP4, GSPT1, IFRD2, NOP56, PRMT1, CTPS1, PLD6, GMDS, DCTPP1, HSPA9, POLR3K, FAM216A, COPS2, GRPEL1, EBNA1BP2, TAF4B, DDX18, TNPO2, THAP4, MACIR, EIF5B, TAF1A, PTGES2, TOMM40
Column: DataSheet3.xlsx-Intersection_FC_1_5_padj_0_05-Unnamed_3
Caption: Click here for additional data file

Paper: PMC9634663 (part 2 of 8)
